Paper: PMC9822106 (part 82 of 178)
Source: Rummagene, which extracts columns of genes from supplementary tables. Genes are given as human symbols even where the study used another organism, and not in the table's order.

Column: pcbi.1010761.s009.xlsx-Epi_GEMs-V1954
Genes (41): SESN2, DCAF1, ALG11, SMNDC1, EID2B, SYNC, AGA, NEK9, CCSAP, ATG2A, ASB2, HEATR3, GSAP, C6orf136, EXOC2, ING3, ASB1, VPS8, ZCWPW1, CABLES2, H3-5, MPZ, MSL1, PHF8, ZNF510, SLC60A2, FHIP1B, MCM9, MRI1, GRN, BAG5, LETM2, GAPDH, CHD8, CSNK2A2, GRB10, ZFAND2A, NKRF, IRF5, NCOA3, KRT7

Column: pcbi.1010761.s009.xlsx-Epi_GEMs-V1955
Genes (45): PRKCH, UGGT1, PRAM1, TUG1, RNF24, TTC12, RBM41, HMGB2, PRSS23, NRAS, FEM1B, SCX, EMP2, ZNF354B, LYRM7, SLC25A45, OMA1, NOTCH2, TDP1, SYNE1, ICAM1, SORL1, MYADM, SHROOM1, ISLR, EIF5AL1, IGHMBP2, FBXO33, ZNF317, PIK3C3, SRGAP2B, ZBTB14, UBA7, ZNF600, ZNF597, TTC31, A2M, RLF, EEIG2, ZDHHC17, PHKG2, PDK1, TSPAN13, ZMAT3, ATG2B

Column: pcbi.1010761.s009.xlsx-Epi_GEMs-V1956
Genes (47): GOLM2, LIG4, CPNE8, FHL3, ZNF398, NBR1, STRN4, ATF7IP, ENGASE, ETS2, ITGB2, CCDC7, MED26, ANKRD22, RNF38, ZNF518A, LAMC2, PBX3, TFCP2, CADM1, CLK2, RAB21, TNFRSF25, ZDHHC6, SLC33A1, WBP2NL, AGO4, TRMT10B, ATXN3, STX12, TRIM14, COX18, C1orf54, FAM110A, E2F3, CEP85L, TSLIG3B, TMEM161B, MORC3, ZNF44, ZNF431, NCOA7, KANSL1, USP20, ZSCAN25, MTFP1, INTS1

Column: pcbi.1010761.s009.xlsx-Epi_GEMs-V1957
Genes (43): BRWD3, SWSAP1, TLE4, PLAGL1, KRT14, TOR1AIP1, INTS4, OAS1, CENPM, NFE2L3, SERAC1, CCL21, ADARB1, ADCY7, LRRC69, ZDHHC17, JOSD1, FAM110A, TRIOBP, GCHFR, ATP11B, WDR59, RORA, TRERF1, KRT75, ZNF736, STYX, DTX3L, ATP2B4, ZNF597, VPS18, DGCR8, MAP4K5, C5orf22, SLC7A6OS, STX17, AXL, CDADC1, GAN, PTPRG, WDR48, RASSF7, ZFP14

Column: pcbi.1010761.s009.xlsx-Epi_GEMs-V1958
Genes (43): ABHD5, IST1, ARSG, TMEM41B, CIC, WNT5A, ZNF25, SMC1A, GOLGA8A, VPS13A, NR4A2, NXF1, PLOD2, ATP11A, KDM3B, ADAM19, MRE11, TTYH3, TOP3A, POU5F2, DHFR2, STXBP2, MFAP2, TRMT10B, FAM13C, ZFP90, TNNT1, ARMC8, MITF, MX2, RMND5A, RABL2B, RNF43, PHF2, YLPM1, GLMN, ING5, KLHL36, VNN1, DLL4, FES, CXCL3, ZNF865

Column: pcbi.1010761.s009.xlsx-Epi_GEMs-V1959
Genes (44): GNA15, RNGTT, PLXNB2, NPDC1, C6orf132, DFFB, TOR1AIP1, RRAGD, CAPN7, TTC21B, PRKCH, TFE3, PHAF1, EBLN2, UNK, RNF141, KMT2B, ARL5B, OSGEPL1, FGFR1, VMO1, ARL11, DNAJA4, ZNF273, ZDHHC7, GCHFR, KHDC4, STRIP1, GARIN2, VPS11, SEC24C, ZNF582, FEZ1, ADAMTS9, MEPCE, SAMD10, MVD, FBXL20, CCNG2, AHI1, ZNF680, C2orf69, FNDC1, CCL19

Column: pcbi.1010761.s009.xlsx-Epi_GEMs-V1960
Genes (45): SLF2, KANSL3, LAMC1, PALMD, LIPE, FBXO38, ZXDC, GSE1, ACAT1, NUDT19, CLEC2D, TMEM116, ZNF10, ZNF668, WDR11, ATP11A, ACER3, S1PR3, PAXBP1, CXCL2, DNAH1, CAVIN2, NBL1, SETD6, FOXO1, CD55, ZNF451, RELL2, LIMK1, OMA1, NEO1, TUT1, CDK19, DNAAF2, ANO9, RANBP10, RPS3A, YPEL1, FOXJ3, KLHL18, OSBPL11, MPPE1, ITGAE, KDM1B, ABTB3

Column: pcbi.1010761.s009.xlsx-Epi_GEMs-V1961
Genes (47): TFE3, POLR3E, RIPK2, PTCD3, KCNE3, ULK4, ZFAND2A, PHF6, POU3F1, TOX2, TTBK2, COL9A3, CATSPERG, C15orf40, PIGR, MGP, IDE, FHOD1, ZNF74, PRPS1, OSGEPL1, SGTB, NUAK1, ZNF276, HMG20A, TTC31, ZNF426, KLHL28, STX1A, STK32C, SLC26A2, STEAP2, CMIP, CD14, ZSWIM9, EXOSC6, RAD51D, CCNB2, BBC3, B3GNT7, ZNF721, BTAF1, EIF3C, SERPINB13, CARS2, ZNF585A, DCP1A

Column: pcbi.1010761.s009.xlsx-Epi_GEMs-V1962
Genes (44): MAP3K5, NR2F2, TLR5, APOL3, LPAR2, SESN1, RBM43, AP3M1, SPAG9, ADCY4, SENP5, ADAM19, WDR44, MTMR11, ASXL2, ZNF766, YTHDF1, NACC2, ALG6, CDKAL1, PSPC1, AFAP1L2, RNF144B, ATF7IP2, PIGM, UNKL, MGA, SERINC5, MYB, SEL1L, ARRDC2, PDLIM5, PXN, RHOV, SAMD4A, CEP162, PGM2L1, RERE, DPY19L3, MFHAS1, TAFA2, SMAGP, PARP6, ZNF765

Column: pcbi.1010761.s009.xlsx-Epi_GEMs-V1963
Genes (41): ITGA1, EFR3A, PAXBP1, RAF1, MOAP1, SMAD9, LIPA, CREB1, UVSSA, SCX, SLC38A12, APOOL, STK38, PECR, TMEM120A, GAPVD1, CWF19L2, TNFAIP6, IL17RA, HCAR2, RAB12, PLEKHA1, BST1, MACIR, GABPA, MCM9, HIP1, ATG9A, DOCK10, SEPSECS, ZGLP1, HERC5, SSX2IP, TFDP2, RCOR3, ZNF266, PHF8, INAFM2, MIGA1, TFR2, CNST

Column: pcbi.1010761.s009.xlsx-Epi_GEMs-V1964
Genes (41): RNF6, DUOX1, ACYP2, SLC39A10, LMTK3, SOCS2, IQCB1, ZBTB22, VPS18, STK38, PTGER2, KRT5, APPL1, AP1S3, EVI5, KLHL25, UBXN2B, PER1, CAMKK2, VPS26B, MAP3K11, MTMR4, CCR4, PELI1, CDKN3, GABPB2, IFI44, MTMR1, TBC1D19, HERC2, RPRD1B, CLK4, C2CD3, TNS2, ZNF335, ATXN3, SPRR2B, CAMTA2, RIT1, OAS1, RGS14

Column: pcbi.1010761.s009.xlsx-Epi_GEMs-V1965
Genes (47): HSP90AA1, RREB1, KIAA0232, S100B, PRCD, DHX34, TOP2B, TIGD7, MEMO1, KLHL36, DGKQ, ZNF682, CDC42EP4, RAB27B, STAU2, GATA3, STXBP3, TRPM2, HINFP, GSTP1, ABCA2, EVI5, VPS52, RAB12, CDK19, HCFC2, CMTM8, LMNB1, SELENOO, ZMYM5, GCNT1, CDADC1, ATM, TGFA, MYO7A, LRRC7, LAMC1, BBS9, ARHGEF3, SEC16A, BRD10, RNF41, RASSF4, RANBP9, RAD51D, PRAM1, RAB20

Column: pcbi.1010761.s009.xlsx-Epi_GEMs-V1966
Genes (47): OSGIN2, GABARAP, PNPLA6, KCTD13, LETMD1, SBK1, TUBA1B, DMKN, SYNJ1, SYNPO, RUFY2, PLCH2, TPCN1, ACSM3, ABCD1, ANO9, SOBP, KRT81, ZNF445, MAP3K7CL, MTMR3, UBXN2B, AKT3, UTY, BLNK, FCRLB, CTDP1, LZTR1, HINFP, PIGN, ZNF426, CDK19, HGSNAT, PTPN12, SAMTOR, SZT2, FBXO48, CNST, KIF21A, FAM76A, SDR16C5, ZG16B, SOCS7, LEMD3, SLC16A6, ASB7, RNF14

Column: pcbi.1010761.s009.xlsx-Epi_GEMs-V1967
Genes (44): TMEM209, AHCYL2, PYROXD1, PREPL, MT1X, HERC5, EGLN3, MICAL3, ZYG11B, DMXL1, AP1G1, RNASEK, DEPP1, THAP1, UBLCP1, ZNF589, PPM1F, CMTR1, CCDC50, AGO4, MESP1, RABGAP1, NTRK2, NUDT16, PIBF1, MPZL3, RSAD1, PUM1, TENT4A, C6orf132, FAAP100, TMEM229B, RAB27A, FAM8A1, SEMA7A, NAA16, TTBK2, RNASE7, ITPRID2, RNGTT, IL3RA, MKI67, ZNF200, GTF2IRD2

Column: pcbi.1010761.s009.xlsx-Epi_GEMs-V1968
Genes (45): SAA1, COL6A1, TEPSIN, SYNGR1, PELI3, SLCO2A1, ABRAXAS1, RALGPS2, IL6ST, CD80, SYNPO, PGPEP1, FAM8A1, CEACAM5, FBF1, SSH1, ATG7, RFX1, TK2, PNPLA8, VHL, MTERF1, DNAJC13, SULT1A1, LUM, TENT2, VPS54, PUM1, DFFB, ZFR, FANCB, SYS1, FOXK1, PMS1, ALKBH6, LIPA, SKIC2, PRKX, CTSG, OLFML2A, FOXP4, ETV6, CYTL1, ACSL4, PLIN2

Column: pcbi.1010761.s009.xlsx-Epi_GEMs-V1969
Genes (42): COG5, NEXN, UBLCP1, TFEB, IKBKB, ZFP91, MAGIX, PDE7A, TBC1D10B, NEU3, NUAK2, IER3, MTMR6, ZNF747, SC5D, CD24, S100A2, CYB5D2, FLCN, PTGER4, PLPPR2, VIPR1, ARL17A, ZNF552, SMAD3, MRNIP, WWP2, RFX7, PDK1, ZSWIM9, CALCOCO1, RIMKLB, TTC31, FSTL1, DSP, EGR3, SSX2IP, MCM7, DNAAF2, CTSO, TRAPPC2, PANK2

Column: pcbi.1010761.s009.xlsx-Epi_GEMs-V1970
Genes (47): CCDC97, GABARAP, CARD11, MAP2K4, ZBTB24, SRD5A3, C15orf40, ZNF263, RBBP5, ZNF770, TAF6L, ZBTB38, ZNF394, KLHL36, G2E3, PLK1, SPP1, ITPRIP, HDAC7, PPIP5K2, SLC71A2, GPANK1, PTPRS, PRR5L, MPP7, MEF2D, CATSPER2, RRM2B, TNFSF15, CYP27A1, PGAP1, RPRD1B, PLEKHF2, SLC25A53, ATG14, SWAP70, POLK, TBC1D9, ZNF8, PLXDC1, TOR1AIP2, PRKX, ZNF567, PLEKHH2, SLC15A4, LRFN1, ASNS

Column: pcbi.1010761.s009.xlsx-Epi_GEMs-V1971
Genes (46): MMP19, C2orf68, CDK10, PPM1D, PNPT1, ZNF26, TRIM8, COX18, PEX26, ECM1, MTRFR, IKBKB, LCORL, PIK3CB, MLLT10, PDS5B, GGA3, CSTB, RANBP6, WBP1, H2AZ1, RUFY2, SAA1, LMBRD2, CYSLTR1, WDTC1, SYNJ1, ZNF518A, TRAF5, BACH1, UACA, ZNF800, EFNA1, AP4E1, CNEP1R1, CDKN2C, TBPL1, ZNF480, ADPRM, ZBTB26, SLC39A9, STXBP2, SMG6, EFHC1, PIAS3, TANGO2

Column: pcbi.1010761.s009.xlsx-Epi_GEMs-V1972
Genes (47): MEMO1, VPS41, DGLUCY, TRIM35, ASXL2, PTP4A3, PLPP5, ARHGEF2, SNRNP48, PHLDA1, GPRC5A, KIAA1328, MIOS, OTUD7B, GPALPP1, ZNF18, GNG4, RPS6KA3, SLC46A3, GPD2, HEG1, CPNE2, C11orf71, PPIF, CENATAC, SSX2IP, SYK, ABHD15, ZNF707, ACTL8, NR2C2, TTF1, USP53, NAALADL1, C6orf132, KAT6B, CA13, MAPKAPK2, GAS6, TINAGL1, TTL, MGA, EIF2AK3, TNFRSF1B, NEIL1, RUNDC1, PFKFB4

Column: pcbi.1010761.s009.xlsx-Epi_GEMs-V1973
Genes (40): TBPL1, DGKA, DENND10, SLC38A9, GCNT1, MRC1, NAPB, LYAR, SPON1, CHFR, WHAMM, POMT1, LRRC37B, MTMR9, CHORDC1, FAM13A, ADGRL2, RPS6KA3, VPS13A, ACYP2, FNDC3A, DOT1L, THAP1, HSPA2, ABLIM1, ABRAXAS1, ZNF606, DLG1, MROH8, TMCC1, PITPNM1, OAF, LYPLAL1, DNAJC16, ABCA5, CPE, PUS7L, PIM2, LHFPL6, XPO6

Column: pcbi.1010761.s009.xlsx-Epi_GEMs-V1974
Genes (44): FBXL20, GOLM2, ZNF273, MICAL1, ING3, VSIG1, CWF19L1, TMUB2, ELF3, SLC26A2, SYT15, DDX39B, NUP98, SHROOM1, ALPL, LFNG, CAPN3, SIRAL2, HYCC2, MALT1, ZNF586, ASXL1, SCX, COL5A1, HHAT, MEF2C, ZNF263, PIK3C2B, EGFL6, PDS5A, EXOC4, ZNF688, NHERF2, CASD1, IGHMBP2, ULK3, PELI3, LRRC28, TXNDC11, VPREB3, RAMP1, CTBP2, AGO1, CXCL17

Column: pcbi.1010761.s009.xlsx-Epi_GEMs-V1975
Genes (45): ZNF677, CHN2, RNF19B, ZNF362, SULT1A1, KMT5B, SWT1, TRIM39, RASD1, TMEM131, ZBED4, ADAT2, VAMP1, AP1G2, TSGA10, KLHDC10, RAB27A, CCNL2, SNAI1, NIPAL3, DDX19A, ZNFX1, FBXO32, BRPF3, MAML1, MOSPD2, ZFAND4, ZBED6, MTERF1, DYRK1A, PPIP5K2, PI4KA, LMO2, ASB7, EPCIP, LRBA, SZT2, TPRG1, PRR12, TARS3, SPOPL, TCTN3, PDLIM1, CLASRP, LTN1

Column: pcbi.1010761.s009.xlsx-Epi_GEMs-V1976
Genes (42): UNKL, SMCR8, NAA25, SVIL, LIPT1, ANGEL2, POLL, ATP8B2, ZNF551, SUPT6H, TXNRD1, MITF, RPA4, BCAS1, FKBP15, KIF21A, CRCP, TRAPPC5, CRIM1, GALNT11, TRIM46, UBASH3B, RBM22, CACUL1, APH1B, RARRES2, S100Z, HACD1, RALGAPB, SOCS7, DIS3L2, ZNF701, CLASP2, SERPINB3, PRPF3, EXOC4, PPP3R1, MYBL1, PLPP5, ZNG1B, FAM53B, NUP107

Column: pcbi.1010761.s009.xlsx-Epi_GEMs-V1977
Genes (44): CD34, MOB1B, DGCR6, SCAF8, MLKL, FADS3, RIT1, ABCB7, OAF, LAMC2, HAS2, NR2F2, PPP4R3B, KMT2C, CCSAP, KLF8, ZNF18, ANKRD22, ZNF776, MEX3C, STK38L, ABHD2, HIPK3, S1PR2, ITGA6, ZNG1B, VPS50, SPEF2, TDRD3, HSPA1B, AP5Z1, WHRN, PPP6R3, CARNMT1, TNFRSF18, CORO1C, GAN, TRIM58, APOBEC3H, CAAP1, ZNF12, DHX8, RSAD1, PATZ1

Column: pcbi.1010761.s009.xlsx-Epi_GEMs-V1978
Genes (46): CNTNAP3B, SRBD1, RBBP5, FAXDC2, ATP11B, VPS50, PGM2L1, SKIC2, BGN, B4GALT5, NOL9, SGSH, CCNYL1, XPC, RDH11, SHC1, KDM4C, SZT2, ANKRD49, FAM13A, DMAC2L, KLF16, COL17A1, CPLX1, IL11RA, HOXD8, FAM169A, USP53, ELP2, TNKS, PHF21A, PLEKHG2, PDLIM4, BAG5, AP5Z1, INPP5K, PTER, ANKS3, CDKN2AIP, APOA1, HIVEP2, RIN3, SLC8A1, CYP2R1, OLFM2, DAB2

Column: pcbi.1010761.s009.xlsx-Epi_GEMs-V1979
Genes (45): HSDL1, ATP13A3, C11orf71, PDE7A, TTC38, CA2, TASOR, DGCR6, MAML1, IGFBP2, PPP3CB, SMPDL3A, YY1AP1, UVRAG, CPEB2, NBAS, MBD5, STRADA, CLN8, WASHC1, SH2B3, MANBA, LRIG2, TSPYL2, FOXJ3, CRIP2, THUMPD1, PRXL2A, GDF11, AXL, GSTP1, HSPA1A, ZFYVE28, ZNF224, NCBP3, PEX6, RAB2B, ZNF551, PHC1, CUTC, CCND2, RSAD2, PUS10, AGTPBP1, ATR

Column: pcbi.1010761.s009.xlsx-Epi_GEMs-V1980
Genes (47): TTC21A, ZCCHC8, CCN1, MID1IP1, CWF19L1, UTY, NPEPPS, TSC22D2, HSD17B7, SPSB2, UPF3B, TUT1, MTMR10, PARD6A, SOCS2, CCND2, TRUB1, ARHGAP29, SBF2, YJU2B, NRIP1, GRK3, LPGAT1, ZNF747, NR4A1, SYNJ2BP, PTAR1, MCOLN1, SEC24A, SLC2A4RG, RASSF3, LAIR2, USP7, KLK1, NOSTRIN, ANTXR2, TMEM273, IFITM1, RBM12, ERMAP, ACTA2, HELQ, AMT, SLC35E1, DLC1, MAP3K5, HAUS3

Column: pcbi.1010761.s009.xlsx-Epi_GEMs-V1981
Genes (46): GALC, ULK1, FURIN, EZH1, PUM1, LAMC1, SLC30A7, PITPNM2, ATXN7, ZNF382, ZBTB44, BICD1, NFAT5, EPB42, TBK1, RASA1, PIGA, RBBP5, IL17RA, SPIDR, STRIP1, FMO5, CTTN, SYNJ2BP, GAPT, PDLIM1, DOCK9, TOX2, ZNF121, NAMPT, NBAS, C3orf38, ATP2B1, SMARCA2, LYZ, LRRC75A, MAN2A2, RHBDD1, WDR6, LYAR, AREL1, TRAF6, H2BC5, NOSTRIN, ZNF703, ZFYVE27

Column: pcbi.1010761.s009.xlsx-Epi_GEMs-V1982
Genes (46): BCL3, AKAP7, EXTL3, TNRC6C, SH3TC1, MACIR, DDIT4, SNX27, SLA, CLDN5, ZNRF2, CDK17, TRAFD1, VSIG1, MAGIX, SDC2, AKR1B10, A2M, RHOV, TBC1D10B, KLHL8, EPC2, TMUB2, RASA4, NDRG2, PPM1D, ITCH, CRTC3, GCHFR, PDS5A, PIK3C3, RCOR3, MRI1, ZNF432, SDR42E2, SLC16A4, RALGAPA2, ARL17A, TRAPPC11, RUNX2, IL1RAP, ITGB4, CDC42EP4, HIPK2, COL4A2, ZSWIM9

Column: pcbi.1010761.s009.xlsx-Epi_GEMs-V1983
Genes (44): CRKL, INPP5A, C6orf136, ESM1, GGA3, ZNF182, TYK2, NMB, TCEANC2, NOL4L, ZFX, FYCO1, TFE3, COLEC12, SUGP2, UVRAG, TMUB2, MT2A, CFD, PRR14, MPP1, GABARAPL1, ZBTB21, TMEM164, MPP7, TTC22, HCAR2, ZKSCAN2, TMED5, STK24, FAM217B, USP6, PPFIBP1, NADK, FBXO42, RNPC3, MAFK, LTN1, ZNF559, LCE3D, LRRC75A, LAMA4, DNAAF9, DIS3L2

Column: pcbi.1010761.s009.xlsx-Epi_GEMs-V1984
Genes (46): GPR162, SPATA20, TAMALIN, XCL1, SP2, RPP21, ZNF317, TSPYL2, USF1, HEY1, RAB11FIP2, NCOA4, CHD8, PIGA, ZMAT3, ZNF770, SBNO1, CNNM2, ANK3, ASPM, GIGYF1, ERAP1, ZSWIM4, ARHGEF7, SS18L1, KANSL3, EHMT2, ACAA2, NEU3, PFKFB4, AARSD1, UGCG, PLCH2, CLDN15, DENND6A, FMR1, SEC24D, WNT5A, TUBE1, NAF1, BICDL1, DUSP1, BHLHE40, ZNF92, PCED1A, IGFL2

Column: pcbi.1010761.s009.xlsx-Epi_GEMs-V1985
Genes (45): SLC26A11, FRMD3, GTF2H2C, NBN, NGDN, SERPINF1, ZNF28, SUN1, KCTD20, CD8A, RIGI, MRPL53, DNAH1, ZNF316, ARMC2, ING5, APOD, TRAPPC10, TTPAL, ASNS, FHOD1, ZNF721, PPP3R1, HAVCR2, JDP2, TECPR1, GNAQ, KDM4C, SH3TC1, LPCAT1, SERINC2, ADGRF1, TPD52, DENND5A, DUSP28, TANGO2, ZNF605, ATG16L2, SAP30, NUDT17, FAM13B, NOP9, MTERF2, CRADD, GALC

Column: pcbi.1010761.s009.xlsx-Epi_GEMs-V1986
Genes (43): RSAD1, TRIM41, ZBED5, JAG1, VPS36, MAP1A, TTC9, COXFA4L2, SLC9B1, DENND6A, SEMA4A, C6orf47, TAGLN, FBXO33, DTNBP1, TDP1, ZNF101, UBE3D, TUBB2A, DTX3, QRSL1, TOPORS, ARSG, DZIP3, ASB8, MCTP1, TRPM7, DGKQ, MBTPS1, ATXN2L, ATG14, B4GALT5, RLN2, CCL2, UBE2S, SLITRK4, STRADA, C19orf38, PAXBP1, TREM2, NR5A2, TMED5, PUM2

Column: pcbi.1010761.s009.xlsx-Epi_GEMs-V1987
Genes (46): PBX2, RNF41, GDF11, TMEM170A, UVRAG, RPA1, RNF214, ZYG11B, MYCL, ZNF41, SFXN5, PGBD2, FAM8A1, PARP4, CRYZL1, MRPL10, LIPE, PIP4P2, ZMAT1, S100A13, DENND1A, NFIL3, IFIT2, TET2, IKBKB, IQSEC1, CAPN12, WASHC4, FAR2, RIC8B, RABEP2, BTG1, ARMC7, MT1H, MMAA, MAPRE2, SMAD3, GK, VEZF1, RGS14, ID4, ZNF264, CBFA2T2, UBE2V1, FRMD8, EHMT2

Column: pcbi.1010761.s009.xlsx-Epi_GEMs-V1988
Genes (47): SLC39A10, POM121C, UAP1, PRR14L, OTUD7B, POFUT2, FAM43A, LAT2, SOX2, RPRD1B, SLC30A4, CHN2, PSPC1, AGK, CKLF, SLC4A8, NADSYN1, IKZF5, KLF4, FMNL3, HERC6, NXPE3, GZF1, IL4I1, OAS2, GKAP1, CRIM1, FBXW7, HSD17B7, HSPH1, FAM53C, PLAG1, HSF4, KCTD21, APH1B, GMCL1, CDK11A, DDHD1, THBS4, NPC1, HELLS, TNFRSF12A, CAMK1, HUWE1, UBXN7, SOCS3, PUM2

Column: pcbi.1010761.s009.xlsx-Epi_GEMs-V1989
Genes (46): D2HGDH, SDR16C5, C19orf38, JAK3, MYO6, SLF2, SPATA6, ZNF304, DCAF5, RC3H1, FCMR, TNNI2, CUL2, MED15, SERPINB2, PNPLA8, PHF12, ATP5MGL, ZNF74, CSNK2A2, GIGYF1, PAXIP1, ATP2B1, CNNM3, RCSD1, DLC1, PAQR7, PTTG1, NBL1, ACSF3, UGDH, RETREG3, ZMYM5, SSBP3, PLK2, CTBS, CARMIL2, MBNL3, TCOF1, CD68, PGBD2, TTYH3, FCGR1A, TMEM158, IP6K1, ZNF628

Column: pcbi.1010761.s009.xlsx-Epi_GEMs-V1990
Genes (40): PGAP1, ADAT1, OSTM1, PHACTR1, ICE2, KLHL15, JUP, MRGPRF, FOXN2, MSMP, PFKFB3, IQCB1, GCLC, COQ7, ABHD3, SYCE1L, BOD1L1, CDK13, CD52, CCND1, ZNF814, DENND6A, NAP1L5, METTL4, WDR89, BMP2K, LLGL2, INO80D, USP25, SMAD4, CST6, SNRK, CCDC97, RADX, ZNF10, TRAPPC8, BTAF1, ATP1B3, RASSF6, ARID1B

Column: pcbi.1010761.s009.xlsx-Epi_GEMs-V1991
Genes (40): S100Z, TIRAP, RAD51B, LIMK1, N4BP2, CABIN1, RAB1B, PARD6B, RHBDF2, RABGAP1, AP4E1, TMEM154, DSG3, RIC1, KRT18, SIRAL2, IL11, MTMR12, ZNF512, KBTBD7, C2orf42, ARK2C, ING5, MED29, TIMP3, PITPNC1, SLC25A40, B3GNT2, LDLR, POLG, MIA2, LAYN, CLDN1, MAPK8IP3, KCNK12, SCYL2, NFKBIB, YTHDF3, CCR10, TOX2

Column: pcbi.1010761.s009.xlsx-Epi_GEMs-V1992
Genes (44): PIEZO1, CNOT9, FOXO1, SEL1L3, MED15, ATP8B2, C1GALT1, ZNF134, RGS5, TNFRSF10D, CCR10, KLF5, CRTC2, VPS39, PRR4, ATG16L1, CLDN4, TNFRSF9, ZNF484, FKRP, SLC16A13, CUX1, RABGEF1, ZRANB1, SIN3A, CD300C, BCL11A, GIGYF1, GPRC5A, ATP10D, ZDHHC7, ANKRD49, FAM193B, DFFB, KAT8, CHN2, DRC8, SF3B3, PXN, EP300, TET2, TYMS, GALNT2, USP18

Column: pcbi.1010761.s009.xlsx-Epi_GEMs-V1993
Genes (47): SLC25A40, CXXC1, ZMYND8, UCHL1, ZFAND2A, ECD, ZCCHC24, MNDA, HACD4, TBC1D19, ZNF546, CRISPLD2, TCN2, MMEL1, ACTC1, KLK10, ARFGEF1, ERN1, PLXND1, CDKAL1, HELQ, ZNF7, RNF169, TIA1, CYSLTR1, NUDT16, DENND1B, MAP3K14, NOMO1, PLXNA3, DCP1B, ENPP2, PRKD3, TRIM5, TRAPPC11, PAK1, ZRANB1, TCAP, POLR2A, RANBP9, TMEM71, ARHGEF9, BICDL1, ARHGAP35, C12orf75, TENT4A, NFATC1

Column: pcbi.1010761.s009.xlsx-Epi_GEMs-V1994
Genes (44): SMIM22, GTPBP1, S1PR3, ATXN2L, QTMAN, PYGO2, SST, ZNF44, ABL2, B3GAT2, GMCL1, KCTD18, JAG2, SETD4, AARSD1, RAD1, PPP4R3B, FEM1A, C19orf33, DHX37, ZFP30, ASAP1, EMB, RAB5B, FAXDC2, SMIM1, GABPB2, RBKS, CHRNB1, NGLY1, FYRD1, PDE7A, C1GALT1, FMO4, ZNF316, ITPK1, SSTR3, ZFPM1, L1TD1, NUP58, PIK3C2B, POLRMT, TSPYL2, PSD4

Column: pcbi.1010761.s009.xlsx-Epi_GEMs-V1995
Genes (42): B4GALT5, SERPINB9, RBKS, GATAD2B, CRIP2, SCAF8, KIN, LGMN, KIF21B, MMAA, SPOCK2, ASTE1, MCM7, TK1, PTGDR, RPS3, RELCH, MIA2, HELQ, HCK, SLC38A12, CDK5R1, FBXL5, MILR1, BASP1, NUP98, CYBRD1, ZNF721, FEM1C, FXYD3, AKAP8L, FASTKD5, GATD3, CYP4V2, RUFY2, KRI1, RNF6, TUBB, CLCN5, PAQR7, ANKDD1A, EEF1G

Column: pcbi.1010761.s009.xlsx-Epi_GEMs-V1996
Genes (44): USP35, RNF44, PIF1, BTBD9, MZF1, NTRK2, CDKN2AIP, DUSP23, RAD51D, UBR1, TYW5, IER2, CLMB, CLCN5, NOCT, MAPKAPK2, CCNK, SERINC5, FAM117B, NCF2, GTF2H2C, ZNF407, SMG5, AKAP11, TNFRSF25, STAT5B, ADCY4, ATXN2L, NRF1, YY2, SLAMF7, PATJ, FAM193B, CCDC80, ADAMTS9, SLC2A6, PWWP2A, UVRAG, CBL, HPS1, PTGS1, NEIL2, SNX14, EPHA2

Column: pcbi.1010761.s009.xlsx-Epi_GEMs-V1997
Genes (42): GADD45A, TNC, CDC14A, EP400, MICAL2, CAPN10, CYP2R1, EP300, PITPNM2, PTBP2, ARL8B, FKBP11, ENHO, CLOCK, SMURF2, SETD4, PRSS23, DSC3, DCP2, ARMH3, SPARCL1, PIGM, INO80D, DDHD2, COG8, NAMPT, PLCXD1, DBT, GNB5, TACSTD2, ETFBKMT, FBXL4, MPP1, RNFT1, ZNF410, BCL11A, DCAF16, MMRN2, KIAA0319L, SPATA13, ZNF394, TGFBR1

Column: pcbi.1010761.s009.xlsx-Epi_GEMs-V1998
Genes (46): LGALS8, CFAP20, PRPF3, F8A1, LMO7, ZDHHC2, APPL1, USP19, AGO3, KCTD12, ZBTB10, PLPP1, AGO4, DSG3, GOLGA7B, VPS41, CCNK, CCDC57, POLR2J2, ZC3H6, ARPIN, NPEPPS, CNBD2, CPT1A, ZNF16, LYL1, CDC42EP4, FMNL3, ZNHIT6, CCNYL1, RPRD2, SRGAP3, GKAP1, CWF19L1, ZNF775, UFL1, C11orf71, KLHL6, KRT5, ZNF652, ZNF41, MTHFSD, GMPR, DEPDC5, KDM6A, TADA2B

Column: pcbi.1010761.s009.xlsx-Epi_GEMs-V1999
Genes (44): TRAPPC8, KIDINS220, MYO1F, EPHA2, EFR3A, TANGO6, ZNF600, DGCR6, KRT14, KANSL1L, PAQR3, ARMCX5, CHFR, ZNF566, SNX27, ADAP2, NPRL2, GALNT10, S100PBP, DNAJC13, GTF2IRD2B, LYPLAL1, MUCL1, POLR3E, SUZ12, UBXN11, RASD1, HES4, CSF1R, ZNF200, INPP4B, ARL11, H2BC15, TRMT2B, DDX10, TOX, PSME4, FOLR2, ARID1A, DERL3, PDE4D, ETFDH, TRABD2A, KIR3DL2

Column: pcbi.1010761.s009.xlsx-Epi_GEMs-V2000
Genes (47): TRAPPC2, DOK3, XBP1, ZNF16, QRICH1, ASAH1, CUL4A, MSI2, GOLPH3, ZNF467, USP53, SLC17A5, TMEM161B, NCF2, MFSD11, SCG5, KRT16, TRMO, CERT1, CHKB, RALGDS, RBM47, ATP7A, PTBP2, TRERF1, IL11, IFI44L, NEO1, TNRC18, SHPRH, DAB2, METTL4, TMEM80, POLI, ALDH5A1, SECTM1, RBM48, DHX38, MRPL53, SMAD9, SLX4, GLE1, KLF12, ASB2, CBFA2T2, STAG1, TTC31

Column: pcbi.1010761.s009.xlsx-Epi_GEMs-V2001
Genes (46): BBC3, NFKBIB, TCN2, DNAJC13, ZRANB1, FMO4, MAPRE2, GRK3, CTDSPL2, RPP21, KCNE3, ZNF394, RFLNB, RELT, ZNF292, CPAMD8, ATG2A, KRT19, ITGA10, TLNRD1, ARID1A, HIPK2, ACTA2, CDKN2D, SOS2, GRK5, R3HDM2, ARHGAP1, EIF4E3, AOPEP, TMEM260, ZNF487, TUBA1C, LILRB3, AKAP17A, TRIB3, HEY1, GDPD5, ARHGEF37, TBC1D2B, EPS15L1, ZNF10, CCL5, TMEM168, FAM110A, HIP1R

Column: pcbi.1010761.s009.xlsx-Epi_GEMs-V2002
Genes (44): SEMA3C, TM6SF1, MXD1, PPP3R1, RADX, DIP2B, LAIR1, SNX13, ZMYM5, MORC3, ANXA3, PTPRS, SLC11A1, USP32, REC8, SPEN, XPO1, SLC60A2, CDK19, FABP5, EDEM3, PXYLP1, CWF19L1, ZNHIT6, DENND4B, CREBBP, CCDC71L, MFSD11, PIAS2, LIMK1, GTPBP1, SLC25A26, KANSL3, ARHGAP1, PROSER1, NOCT, RNF170, ANAPC1, TEPSIN, ARPIN, CDK10, BRSK1, SATB1, ABCA7

Column: pcbi.1010761.s009.xlsx-Epi_GEMs-V2003
Genes (41): CARS2, NUPR1, FBXO38, FRY, AREL1, ACAP3, ENG, MVD, MAN2C1, EIF3C, PI4KA, LUM, AKR1C1, ATP11B, YBX3, SMURF2, SPMIP4, STAM, ABR, WHRN, ZSCAN12, ANKAR, SOWAHD, ATP6V0A2, KBTBD2, DDX60, PAFAH2, WASHC4, CEP135, HIPK3, ATP6V0A1, PRPF18, PARD6A, IL2RA, ZNF83, PHTF2, ZFP91, TUBGCP2, F3, NAA30, CDKAL1

Column: pcbi.1010761.s009.xlsx-Epi_GEMs-V2004
Genes (41): ZFP82, PATJ, MAN1C1, ZBTB35, RBM12, DHX38, ARL4C, TMEM245, PKN2, LYRM7, LRRC28, UCN, CYTH3, SMNDC1, SLC35E1, CEBPB, ZNF688, CAMK2G, ACSF3, CEP57, ATXN1L, STK11, SKI, ZNF514, BEND7, ANKFY1, MYSM1, C12orf76, VPS8, CST3, ERCC5, ATMIN, STX16, SCO2, NEK9, GASK1B, IRGQ, DDIT3, TNFSF12, RUNX1, CD302

Column: pcbi.1010761.s009.xlsx-Epi_GEMs-V2005
Genes (45): RBM33, CAMK2D, HCAR3, NKG7, ZNF468, FSAF1, ASXL1, CNNM2, DDX51, LGALS2, SESTD1, ERAP1, MTMR3, ACVRL1, FNIP2, ZNF267, TSPYL4, GRB10, BCOR, KLRB1, TASOR, B4GALT1, NEO1, ZNF124, YPEL2, AZI2, RFTN1, CARS2, ZBTB24, TNFAIP3, CARD11, MYO6, LTF, H2AC20, RBM45, TBC1D24, CLEC2D, BRD9, MGA, GTSF1, EEF1G, NKD2, DMXL1, CYP24A1, H2AZ1

Column: pcbi.1010761.s009.xlsx-Epi_GEMs-V2006
Genes (47): ZBTB14, ING3, OMA1, RUNX2, PLEKHO2, PIGG, QSOX1, PASK, AKR1C3, CD40, SETD2, SNAI1, REM2, ZNHIT6, EP400, HDAC7, ZNF324, IL13RA2, NBPF12, CACUL1, S100A14, MBTPS1, S1PR1, EMILIN1, CAPN7, FHIP2A, ACKR1, KRIT1, CDC42EP4, PLPP3, PHLDA2, TMEM131L, VPS52, EXOC8, YLPM1, CNFN, DNASE1, TRPM2, RAB3GAP1, ZC3H4, ZNF600, RRAS2, CBLB, CLN8, SPIDR, AQR, NR5A2

Column: pcbi.1010761.s009.xlsx-Epi_GEMs-V2007
Genes (43): KLHL28, BTN3A3, TMEM167B, RND3, SUPV3L1, ABRAXAS1, DENND1C, NFYA, TTC13, GSR, CISH, GJB6, PDLIM4, TENT4B, C1orf56, TFEB, BCL2L11, GGA3, ADNP2, CDK11B, CLCN6, PCED1A, ABHD5, KIAA0930, PLB1, TPCN2, ZBTB21, NFKB1, PCSK1N, RRAD, SCEL, TUBD1, CCDC9, MAGT1, PLPP3, LUM, CRABP2, FN1, ZC3H4, ZNF266, SUCO, ZNF787, MIGA1

Column: pcbi.1010761.s009.xlsx-Epi_GEMs-V2008
Genes (43): ACTL8, PRKRIP1, STK39, SECISBP2L, GPM6B, USP25, ITGB8, TDP1, AGL, AGFG1, GBA2, TSPAN7, DIP2A, SERINC5, KAT6B, LY6K, ZNF785, RAB3GAP2, PDE4D, KAT2B, ZBTB35, RYBP, GATA3, TTC33, KCTD13, TRUB1, DOP1A, BMF, TM7SF2, ZNF2, FBXO28, ZNF136, SZT2, NDRG2, ZNF468, MAP4K4, PGF, NBPF19, AKT3, ZNF273, MVD, INTS15, CRIM1

Column: pcbi.1010761.s009.xlsx-Epi_GEMs-V2009
Genes (44): CDK19, TRIB3, XYLT2, SPOPL, EBLN2, MMP25, POGK, GPAT4, PMAIP1, THAP2, THADA, ACSL6, MAFB, NR4A1, ZNF738, CTSL, ACOT7, TSPAN5, CEP170, ASS1, PPP1R3D, IL33, SETD4, GPR18, DHX30, TEPSIN, RABL2A, PDGFRL, ZNF7, ERCC6L2, LGALS2, IFRD1, RPAP2, SERTAD3, GNG4, METTL16, GARIN2, XRN1, NR2C2, LRRC2, ZNF18, NBAS, TTC32, NRDE2

Column: pcbi.1010761.s009.xlsx-Epi_GEMs-V2010
Genes (45): PYROXD1, SNX30, CX3CR1, LAMC1, MBD3, DZIP3, H4C3, GNG4, NMT2, TIGD7, SBK1, RASSF7, KIF22, KDM3B, SEPSECS, REV3L, FAM111A, ZNF526, PSCA, GSR, PDGFB, OASL, BLTP3A, FSAF1, SLC25A53, KANSL1L, TBP, MSR1, ANKRD52, USP12, ATXN2, TDRD3, GMEB2, PCID2, TMEM33, ABCA5, KIN, MAML1, PIK3C3, APOC1, AASDH, TMEM182, MGA, RNF170, PWWP2A

Column: pcbi.1010761.s009.xlsx-Epi_GEMs-V2011
Genes (44): ZNF638, TET2, ARHGAP12, VNN2, PIAS2, FGFBP1, PPP1R12B, NFATC2IP, ALPK1, PRRC2B, CHD7, ATF7IP2, ATP6V1B2, MEPCE, SDC4, CLDN1, TFRC, MYCL, VWA5A, HACD4, RPRD2, SETD7, KLHL8, ADCY7, PRR5, IGF2, KIF2A, TBC1D4, ZIK1, NISCH, CPD, VPS8, ZFR, PAQR6, SNX10, TTLL3, H1-4, TGFBRAP1, HS3ST3B1, LYRM9, PM20D2, KLHL24, MED13L, CDC20

Column: pcbi.1010761.s009.xlsx-Epi_GEMs-V2012
Genes (45): KAT8, INKA2, CEP162, LTC4S, ST8SIA1, POLK, BTN3A3, P2RY13, AUTS2, ADNP, CENATAC, KBTBD11, NPHP3, DMKN, KRT16, RPS6KA5, VCPIP1, MRNIP, METTL15, TSC1, SH2D3C, POLL, SCG5, FGFBP2, ZNF83, MS4A4A, CXCL14, PCNX4, PDIK1L, NUPR1, EGR1, SMPD1, SH2B1, ZXDC, ASTE1, ADM5, ACBD4, PAN3, ANKH, ZNF44, BKGD, ZNF284, ZNF526, GDF11, MIS18BP1

Column: pcbi.1010761.s009.xlsx-Epi_GEMs-V2013
Genes (43): SPTSSB, ZNF862, PEX1, FCGR3A, PHF2, RBM14, WBP1, TRIM23, ATAD2B, NR2C2, C1orf56, SOSTDC1, TANGO2, PROB1, CEP192, ZNF646, LIPT2, TGFBR3, SWAP70, LRRC25, OTUD7B, SEMA6A, STC2, WDR26, PPM1N, TIFA, TBPL1, ZMYND8, TUBA1B, IFI44L, NR1D2, ZFYVE16, TATDN2, TRIM39, ZBED4, CWC25, METTL8, ARID4A, PLCE1, CNNM3, TARBP1, KPNA2, GPAT3

Column: pcbi.1010761.s009.xlsx-Epi_GEMs-V2014
Genes (48): ANO6, LYST, EBF1, MAGIX, MASP1, ZNF324, MAST3, FAM13B, APOBEC3F, ZNF143, PTPRG, AREL1, MAN2C1, RBM27, MTHFR, DENND4C, EXOC3, CREB1, DBF4, ZBTB7B, TMEM168, FLT1, SNX13, CHFR, HTT, TRIM52, PRKAR2B, TMEM158, OCEL1, METRNL, CD79A, CYP2R1, AP1G2, INTS15, RPRD2, CCNY, RBM10, HAL, ANGEL2, MAP3K7CL, DDHD1, NOL10, RSAD1, FFAR2, ACKR3, ZNF611, FAM76B, DHX34

Column: pcbi.1010761.s009.xlsx-Epi_GEMs-V2015
Genes (42): ALOX5AP, POFUT4, AMDHD2, LYAR, AKTIP, PIGA, MTO1, SOS1, STRBP, FBXO44, GNS, METTL16, MITF, KIF21A, KLF4, ZNF397, TMEM191B, NBPF20, IRF7, EFEMP1, SCX, HELQ, CD70, CRABP2, YTHDF1, ECD, RUFY1, MAML1, FCF1, FHL3, KCTD2, SFXN3, ITPR2, MEPCE, CEP162, PIGN, CCDC32, CYGB, ADNP2, SPSB2, TMEM260, ZNF875

Column: pcbi.1010761.s009.xlsx-Epi_GEMs-V2016
Genes (44): E2F3, SOX9, KMT2B, C1orf162, IFI44L, PUM2, LMBR1L, NUP43, PRRC2B, EPCAM, TRIQK, MGA, PRR7, DBT, LRP3, SLC38A7, WWP2, TYW5, JMJD6, LTB4R, ITPKB, UBR4, SLC25A35, ORMDL3, KDM5D, TBCD, BRWD3, LRRC14, ZEB1, IGFBP7, LEPR, PLAAT2, RAB21, RHOB, OTUD5, RPS6KA3, SLC46A3, SLC25A42, MCTP2, TUBE1, AHR, UBXN7, CMPK2, GIPR

Column: pcbi.1010761.s009.xlsx-Epi_GEMs-V2017
Genes (41): RC3H1, PPP1R12C, EPG5, SIRPB2, EDN1, ZNF253, RPRD1B, SPOP, NEO1, HERC4, CLCN7, PHLDA2, DSTYK, STRN, CAPN7, HS3ST1, CAVIN2, ZNF585A, PDE4A, ASCC3, TRIM8, SAMD8, TAF1A, DCP1B, CEP78, NR5A2, GHRL, ABCC1, IFT38, SUPV3L1, ARSB, TRMT1, RUNX3, DUSP6, TTC32, ZBTB44, WWP1, CLK2, GK5, ANKFY1, GXYLT1

Column: pcbi.1010761.s009.xlsx-Epi_GEMs-V2018
Genes (43): BKGD, CYB5R1, USP25, HSDL1, C2orf69, SNAPC4, NFKBID, PANK2, ZNF276, PPP1R9B, TMEM80, ZNF296, TRAPPC11, APOA1, CCL28, CLDN15, HHEX, CCL5, SLC16A7, FBRS, HELQ, DDHD1, TMEM192, MAML1, MAPK8IP3, SLF1, INTS3, LTB, TECPR1, MTMR3, ZFYVE27, EHMT2, PPM1M, LTA4H, DNHD1, RNF216, ZFHX3, KIDINS220, MED14, GATAD1, SPRR2A, ACTC1, PGM2L1

Column: pcbi.1010761.s009.xlsx-Epi_GEMs-V2019
Genes (46): FBXW11, CTSD, ZBED5, ITGB8, H4C16, SRF, ENO2, ZNF121, PGGT1B, ZNF395, SRGAP2C, SULT2B1, IER2, DAPK2, ANKRD13A, FIG4, KCNQ1, TNNI2, NSUN6, PLCL2, SIN3B, H2AC20, ZNF600, CHMP7, CPAMD8, HYPK, PLA2G6, SNX29, MSL1, TUBA1C, HSPA6, GTPBP1, KLHL21, ZNF628, PIAS2, ZNF296, OTUD7B, MTMR9, TMED8, SLC7A6OS, IKZF4, AASDH, GOLGA4, LYN, LYNX1, HSF4

Column: pcbi.1010761.s009.xlsx-Epi_GEMs-V2020
Genes (45): BCL2L1, OTUD7B, SLC39A8, SDC2, EGFL7, PRPF18, TMEM131L, CCNB2, ZNF528, C12orf76, TMEM167B, CCDC88A, ZEB1, SESTD1, MTMR12, B3GALT4, AP4B1, MTA2, MSR1, HES4, GATD3, ABHD5, EDRF1, SCLT1, C1orf54, MAP3K1, AP1AR, GRN, ARIH2, HELB, JUN, C2orf42, EPHA1, ATOSA, CXXC1, RPS6KB1, PXK, THEM4, DHX57, TTLL4, ALDH2, ZNF16, TRIM58, PPWD1, BTN3A1

Column: pcbi.1010761.s009.xlsx-Epi_GEMs-V2021
Genes (47): PIK3C3, FHIP2A, SHTN1, OTUD3, TLK1, RBM22, ARAP2, INTS1, CEP85L, TGFBI, MLYCD, KREMEN2, USP10, ZNF43, NFKBIB, MAP1A, ZBTB35, CDKN1C, BTBD7, EDNRB, CHN2, BCOR, HCAR3, MAFB, TAF1C, GMPR, ZNF480, ZNF721, CABLES2, RBM27, PRR12, MORC3, SPSB2, CYB5D2, GCLM, ARHGEF40, RNF141, ARHGAP25, ALDH1A3, SLC38A7, STX11, RNF111, KIDINS220, RGS13, ZSWIM8, CHD1L, HELZ2

Column: pcbi.1010761.s009.xlsx-Epi_GEMs-V2022
Genes (41): PPBP, FHIP2A, MTREX, STARD3, KIF1B, CCL8, STMN1, ZNF770, SMIM8, PM20D2, USP32, CCL28, TRIB3, SUGP2, NFX1, KMO, MKNK1, TRIM41, AKAP11, PLXDC2, ATP1A3, SH3YL1, CCNB2, ZNF597, BRICD5, FABP5, METTL15, CAMKK2, TRPM7, RREB1, ACTA1, CAMK1, C1QA, GPATCH1, ENGASE, SZT2, ZNF430, DDHD1, EFEMP1, HMGCS1, HERC1

Column: pcbi.1010761.s009.xlsx-Epi_GEMs-V2023
Genes (47): NUP153, ZNF227, ARRDC2, SLC6A6, C5orf63, RALGAPB, IL1R2, ATP6V0A1, DTNBP1, IL13RA1, CEMIP, ZFPM1, RHBDF2, NCBP3, ZNF875, PHACTR4, CYYR1, P4HA1, TNS2, ZNF48, STARD3, SRGAP2B, IP6K1, MSH3, PGAP6, HIP1R, TMPRSS11B, MCRIP2, CWC22, CCDC144A, SCN9A, THBS2, RGS16, CDKN1C, PTP4A3, PPIF, GMIP, ZNF573, ADPRM, PDE12, MYB, N4BP3, ZBTB26, PREPL, YBX3, DNAH1, RPRD2

Column: pcbi.1010761.s009.xlsx-Epi_GEMs-V2024
Genes (42): CHN2, MSMP, NRGN, EME2, TBC1D20, SLC25A44, MYC, CLOCK, KLHL12, VRK3, COQ7, THAP7, PYGO2, SCAMP1, KLHL15, CXCL1, APOBEC3D, APCDD1, ACP6, ATP6V1B2, TMEM91, RASSF6, LOXL2, GIGYF1, LRRC37B, ARHGEF7, AXIN1, KIF13A, HBA2, CD59, HIPK1, PRDX1, GSR, PCIF1, FBXO34, KCTD21, UBXN2A, IDNK, FAM8A1, SS18L1, RRP12, CD300LF

Column: pcbi.1010761.s009.xlsx-Epi_GEMs-V2025
Genes (46): PRKCE, PPP1R12C, TCF4, ZNF611, CCR7, C2orf76, POU3F1, ARID4A, KLK8, LYSMD3, SHLD1, GPX1, FAM167B, PPP2R5E, MCTP1, ARID2, TYMS, SNAI1, GDAP2, NACC2, C1QTNF3, VHL, ZNF414, UBE2W, TOR1AIP2, OTUD5, TRIM39, SF3B3, GMEB2, PIK3R1, PANK4, UNC13D, PTAFR, RP9, BANK1, SUSD6, RAMP3, JAK2, VIRMA, ZNF282, MIA2, METTL16, MYCL, SMCO4, SMG7, GPHRB

Column: pcbi.1010761.s009.xlsx-Epi_GEMs-V2026
Genes (47): ARHGAP35, DPYSL2, UBQLN2, KIAA0513, PTAR1, HINFP, ZNF500, LPAR2, MFSD11, HNRNPLL, CDK10, CYSRT1, ZNF44, TRANK1, HECTD4, GCHFR, PFKFB3, ZBTB43, TCOF1, EDEM3, DRAM1, PLCB2, PDE7A, KMT2C, COL18A1, PANK2, IFT38, B3GNT7, PPOX, CTDSPL2, SOD3, HVCN1, ZSWIM9, ZNF26, EEIG1, ZNF891, TSHZ1, MTO1, WWTR1, CLMN, SH2D2A, YY1AP1, XAB2, PRKCE, HOXD8, TNRC6C, DSC2

Column: pcbi.1010761.s009.xlsx-Epi_GEMs-V2027
Genes (46): RNASE2, METTL16, CHM, VCPKMT, SLC25A53, SLC23A2, SPOPL, ORC2, CAAP1, SERPINB9, SIPA1L1, DDX19A, SLC25A40, HSF4, MADD, ARHGAP1, INPP5K, ZCCHC7, ZNF143, RESF1, PCED1A, EPHA4, MRPS31, TPCN2, KIF1B, CASD1, ACBD4, IDO1, TRAF6, DMTF1, KAT6B, ZNF502, EEIG1, CLCN6, DCAF1, KLHL17, MUCL1, QTMAN, PHF6, NUAK2, ZFAT, MTO1, SP3, ALG6, NDOR1, SIT1

Column: pcbi.1010761.s009.xlsx-Epi_GEMs-V2028
Genes (46): WDR11, NOMO1, DAPP1, PDE6B, NSUN5, KLHL6, MS4A1, NAP1L5, TRIM39, ENG, SLC26A2, ITGA9, CHST2, GPBAR1, ABCC10, XKR8, FBLN5, RGP1, CLIC5, SEL1L, RBM12, ARL4A, SCYL2, ZC3H18, PXDN, ZNF212, BEX5, RAB33B, NBN, NTRK2, IRAK1, SFN, BRD10, MCPH1, MRPL38, ANKRD17, ARHGAP35, ZNF799, TLE3, TARS3, ZBTB21, NXF1, STAM2, ARSB, SLC35A1, SORD
